Paper: PMC9886283 (part 195 of 238)
Gene lists read by software from the paper's tables and supplementary files (Rummagene). Names were converted to human gene symbols, whatever the organism studied; row order is not kept.

Column: Table1.XLSX-target_module_dn_symbol-Unnamed_152
Caption: Click here for additional data file
Genes (2499): AACS AAGAB AAR2 ABCA3 ABCB4 ABCB6 ABCC4 ABCD1 ABCD2 ABCD3 ABCF1 ABCF3 ABHD10 ABHD17A ABLIM3 ACACA ACAD8 ACAN ACAP2 ACAT2 ACBD3 ACBD4 ACE ACKR4 ACLY ACOT9 ACP1 ACSS3 ACTB ACTL6B ACTMAP ACTN3 ACTR1A ACVR1 ACVRL1 ADAM10 ADAM22 ADAM9 ADAMTS6 ADAMTS8 ADAMTSL2 ADAMTSL4 ADAR ADARB2 ADCK2 ADCY3 ADCY6 ADCY7 ADD3 ADGRL1 ADH5 ADI1 ADISSP ADM2 ADNP2 ADRB1 ADSL ADTRP AFF1 AGFG1 AGPAT4 AGPAT5 AHDC1 AHI1 AHSA1 AJAP1 AK1 AKAP10 AKAP12 AKIRIN1 AKR1B1 AKR7A2 AKT1 AKTIP ALCAM ALDH1L1 ALDH3B2 ALDH9A1 ALOX12 AMDHD2 AMIGO2 AMOT AMPD1 AMPH AMT AMZ2 ANAPC1 ANAPC15 ANAPC2 ANAPC5 ANGPTL2 ANGPTL4 ANK2 ANK3 ANKRD17 ANKRD28 ANO3 ANP32E ANXA1 ANXA4 ANXA7 ANXA9 AP2A2 AP3B2 AP4S1 AP5Z1 APEH APIP APLP1 APOBEC2 APOBR APOL3 AQP4 ARAP3 ARF1 ARF5 ARF6 ARFGAP1 ARFIP1 ARFIP2 ARGLU1 ARHGAP19 ARHGEF11 ARHGEF12 ARHGEF15 ARHGEF2 ARID1A ARID3B ARID4A ARIH1 ARL2 ARL6IP4 ARL6IP5 ARMC9 ARMCX4 ARMCX6 ARNT2 ARPC1B ARSA ASAH1 ASB13 ASB6 ASCC1 ASCC3 ASF1A ASF1B ASGR1 ASIC3 ASPM ASPSCR1 ASS1 ASXL1 ATAD2 ATF1 ATF5 ATF6 ATG2A ATG5 ATIC ATMIN ATOX1 ATP10A ATP11B ATP1B1 ATP1B3 ATP2A2 ATP2C2 ATP5F1A ATP5F1C ATP5F1D ATP5IF1 ATP5MC3 ATP5MF ATP5PD ATP6AP1 ATP6V0D1 ATP6V0E1 ATP6V1D ATPAF2 ATXN7L3B AURKA AURKAIP1 AUTS2 AVEN AVPR1A AXL AZGP1 B2M B3GAT3 B4GAT1 BAALC BABAM2 BACE2 BACH2 BAG3 BANK1 BARD1 BAZ1B BBOX1 BBS9 BCAS2 BCAS3 BCHE BCL3 BCS1L BDH1 BEAN1 BET1L BIN2 BIN3 BIRC5 BLCAP BLTP2 BMAL1 BMP2 BMP6 BMS1 BMX BNC1 BNIP3 BOP1 BORA BPGM BPNT2 BRCA1 BRCA2 BRCC3 BRD3OS BRD7 BRD8 BRD9 BRMS1 BSN BSPRY BTBD2 BTBD8 BTG2 BTN2A2 BTN3A2 BUB1 BUB3 BUD23 BUD31 BYSL BZW1 C19orf53 C1QB C1QBP C1R C1RL C1orf159 C1orf174 C2CD5 C2orf68 C3orf52 C5orf15 C8orf33 C9orf78 CA2 CAB39 CAB39L CACFD1 CACNA1C CACNA1G CACNA1I CACNG2 CACNG3 CADM3 CALB1 CAMK1D CAMK1G CAMK4 CAMSAP2 CAMTA2 CAND1 CAND2 CANT1 CAPN15 CAPN7 CAPNS1 CARD14 CARD9 CARF CARHSP1 CARS2 CASKIN2 CASP10 CASQ1 CAV1 CBFA2T2 CBR1 CBR4 CBS CBX3 CBX6 CBY1 CC2D1A CCDC102B CCDC106 CCDC177 CCDC181 CCDC57 CCDC86 CCDC92 CCL11 CCL23 CCL5 CCN1 CCNA2 CCNB2 CCND1 CCND3 CCNF CCNJL CCP110 CCR4 CCRL2 CCT3 CCT4 CCT7 CCT8 CD160 CD2 CD27 CD320 CD59 CD7 CD74 CD81 CD82 CD8A CD9 CDC20 CDC25B CDC34 CDC42 CDC42EP2 CDC50A CDC6 CDC73 CDCA3 CDCA4 CDCA8 CDH13 CDH8 CDH9 CDIP1 CDIPT CDK11A CDK13 CDK17 CDK4 CDK5 CDK5R2 CDK7 CDKN1B CDKN2B CDKN3 CDT1 CDYL CEBPG CELSR1 CENPA CENPB CENPF CENPN CEP162 CEP170 CEP295 CEP55 CEP76 CEP85 CEP97 CERS2 CERS4 CFAP20 CFI CHCHD3 CHD5 CHIC2 CHM CHMP1B CHMP2A CHMP4A CHMP5 CHMP6 CHMP7 CHPT1 CHRNB1 CHST1 CHST11 CHST12 CIAO3 CIAPIN1 CIB1 CIDEC CIRBP CIRSR CIT CIZ1 CKS2 CLASP2 CLCA2 CLCA4 CLCN4 CLDN11 CLDN5 CLDND1 CLEC10A CLEC2D CLEC5A CLEC7A CLIC4 CLINT1 CLIP3 CLNS1A CLTB CLTC CLU CMAS CMC2 CMPK1 CMTM6 CMTR1 CNBP CNDP2 CNGA1 CNIH1 CNKSR1 CNNM1 CNNM2 CNNM4 CNOT1 CNP CNTLN COA3 COASY COG2 COG4 COG5 COIL COL13A1 COL1A2 COL4A1 COL8A1 COL9A1 COLGALT1 COLQ COPB2 COPG1 COPS3 COPS7A COPZ1 CORIN CORO1A CORT COTL1 COX5A COX5B COX6B1 COX8A CPE CPLX2 CPNE3 CPQ CPTP CRABP2 CREB3L2 CREM CRIPT CRK CRKL CRTAP CRY2 CRYBG2 CRYL1 CRYZ CRYZL1 CS CSE1L CSF1 CSGALNACT2 CSNK1G2 CSNK1G3 CSNK2A2 CSNK2B CSPG5 CSRP1 CST3 CSTF2 CTBP2 CTDNEP1 CTNNBIP1 CTNNBL1 CTNND1 CTNS CTPS1 CTPS2 CTSL CUBN CUEDC2 CUL2 CUL7 CUX1 CUX2 CXCL14 CXXC4 CYB5A CYBC1 CYLD CYP27B1 CYP2J2 CYP7B1 CYTH1 CYTH3 DAAM2 DACH1 DAG1 DAGLA DARS2 DAZAP2 DCAF1 DCAF4 DCAF6 DCAF8 DCK DCLK2 DCPH1 DCTD DCTN3 DCX DDI2 DDOST DDX1 DDX25 DDX31 DDX39A DDX3X DDX47 DDX56 DEAF1 DECR1 DEF6 DEK DELE1 DENND1B DENND3 DENND4B DENND5A DENR DERA DFFA DGCR2 DGLUCY DHCR7 DHFR DHRS11 DHRS12 DHRS7 DHRS9 DHX15 DHX30 DHX32 DHX40 DIAPH1 DIAPH2 DIPK1A DIPK2B DLD DLG4 DLGAP1 DLX5 DNAAF1 DNAAF2 DNAH6 DNAJA1 DNAJA3 DNAJB1 DNAJC10 DNAJC17 DNAJC28 DNAJC4 DNAJC6 DNAJC7 DNAJC9 DNASE1L1 DNM1 DNM1L DNMT1 DNMT3A DNMT3B DNPH1 DOCK4 DOCK9 DOK2 DOLK DPAGT1 DPH2 DPH5 DPM2 DPYSL2 DRC9 DSC3 DSN1 DSP DTWD1 DTYMK DUS1L DUSP10 DUSP11 DUSP12 DUSP14 DUSP2 DUSP4 DXO DYNC1H1 DYNC2I1 DYNLRB1 DZIP3 E4F1 EBI3 EBNA1BP2 EBP ECD ECHS1 EDF1 EDNRA EED EEF1E1 EFS EGR4 EHBP1 EHMT1 EI24 EIF1 EIF2AK1 EIF2B3 EIF2S1 EIF2S2 EIF2S3 EIF3D EIF3F EIF3I EIF3J EIF4A2 EIF4B EIF4E EIF4EBP1 EIF4G3 EIF4H EIF5 EIF6 ELAC2 ELK3 ELL ELMO1 ELMO2 ELOVL2 ELOVL6 EMC6 EMCN EML2 ENAH ENC1 ENDOG ENG ENOPH1 ENPP2 ENTREP2 ENY2 EPAS1 EPB41L2 EPB41L5 EPHA1 EPHA3 EPHA4 EPHA5 EPHB2 EPHX2 EPRS1 EPS8L1 EPS8L2 ERCC3 ERH ERI3 ERICH1 ERLIN1 ERMP1 ERN1 ERP29 ERP44 ESD ESPL1 ETFB ETS1 EVC EXOC1 EXOC3 EXOC7 EXOSC7 EXOSC9 EXT1 EZH2 F12 FAAP100 FABP5 FADD FADS1 FADS2 FADS3 FAF1 FAM110D FAM117A FAM149A FAM149B1 FAM162A FAM169A FAM171A1 FAM216A FAM3C FAM50A FAM53B FAM8A1 FANCE FANCI FASTKD3 FAU FBL FBLN2 FBLN5 FBXL18 FBXL2 FBXO22 FBXO7 FCGR2C FCGRT FES FEZ2 FGD2 FGF12 FGF2 FH FHL1 FIG4 FIS1 FJX1 FKBP10 FKBP1A FKBP2 FKBP3 FKBP5 FKBP8 FKBP9 FKRP FLAD1 FLNA FLNB FLOT2 FLRT1 FLT4 FMO5 FMOD FN1 FN3KRP FNBP1 FOCAD FOLR3 FOSL1 FOXC1 FOXK2 FOXM1 FOXN1 FOXO3 FOXP3 FRMPD1 FRMPD4 FRYL FSTL1 FSTL3 FTL FUT1 FUZ FXN FXR2 FXYD7 FZD4 FZD5 FZD9 G0S2 G3BP1 GABPB1 GABRA2 GABRA5 GABRB1 GABRD GABRE GABRG2 GABRG3 GAD1 GADD45G GADD45GIP1 GALE GALNT10 GALNT12 GALNT14 GALNT2 GAMT GAN GAR1 GATAD1 GBE1 GBP1 GBX2 GCFC2 GCH1 GCK GCKR GCN1 GCNT3 GDAP1L1 GDF15 GDI2 GDPD3 GEM GEMIN2 GFPT1 GFRA2 GGA2 GHITM GINS2 GINS4 GIPC2 GJA5 GJB3 GLB1L GLB1L2 GLE1 GLI2 GLI3 GLIPR1 GLOD4 GLRX3 GLS GLT8D1 GLT8D2 GMDS GMIP GMNN GMPPA GMPS GNAI3 GNAS GNAZ GNB1 GNE GNG12 GNG13 GNL2 GNL3 GNPDA1 GOLGA1 GOLGA2 GOLGA5 GOLIM4 GOLPH3 GOLPH3L GON4L GOSR2 GOT2 GPATCH8 GPBP1L1 GPC5 GPD1L GPD2 GPI GPKOW GPLD1 GPN1 GPR153 GPR161 GPR37 GPR63 GPR87 GPSM2 GPX4 GRAP GRB7 GREB1L GREM1 GRHPR GRIA4 GRIK1 GRIK2 GRIK4 GRIN1 GRM5 GRSF1 GRWD1 GSS GSTO1 GTF2A2 GTF2H1 GTF2H5 GTF3A GTF3C4 GTPBP1 GTPBP2 GZMK H1-10 H1-2 H2AC13 H2AC25 H2AC8 H2AZ1 H2BC12 HACD2 HACD3 HADH HARS1 HAT1 HBS1L HCFC2 HDAC2 HDAC6 HDLBP HELLS HERC2 HERC4 HEXB HGS HIBCH HIC1 HIC2 HIGD2A HINFP HIPK2 HIRIP3 HJURP HLA-DQA1 HLTF HMBS HMG20B HMGB1 HMGB2 HMGB3 HMGCS1 HMGN4 HMMR HNRNPA0 HNRNPA2B1 HNRNPA3 HNRNPAB HNRNPC HNRNPF HNRNPH1 HNRNPK HOOK1 HOXB2 HOXB3 HOXB7 HOXD9 HPD HPF1 HPR HPRT1 HRC HRH1 HRK HROB HSD17B10 HSD17B11 HSD17B14 HSD17B6 HSP90AB1 HSPA13 HSPA4 HSPA4L HSPB1 HSPB7 HSPD1 HSPH1 HTATIP2 HYI IARS1 IBTK ICA1 ICAM4 IER3 IFI6 IFNGR2 IFRD2 IFT25 IFT38 IFT57 IFT81 IGF1R IGF2BP3 IGFBP3 IGFBP4 IGFBP6 IGSF3 IGSF6 IL13RA1 IL18R1 IL1A IL1RN IL21R IL2RG IL4R IL6 IL6R IL6ST ILK IMP4 IMPA1 IMPDH2 INA ING4 INHBB INPP1 INTS12 INTS15 INTS6 IPO5 IPO9 IQGAP1 IQGAP2 IRAK3 IREB2 IRF2BP1 IRF5 IRS2 ISOC2 IST1 ITGA1 ITGA9 ITGB1BP1 ITGB5 ITGB7 ITPA ITPKA ITPKB ITPKC ITPR3 IVD IVNS1ABP IZUMO4 JADE1 JAG1 JARID2 JMJD6 JOSD1 JPH2 JPT1 JTB JUNB KALRN KANK2 KANK3 KAT5 KAZALD1 KAZN KBTBD11 KBTBD2 KCNA1 KCNB1 KCND1 KCNG1 KCNH2 KCNIP2 KCNK12 KCNK15 KCNMB1 KCNMB2 KCNN4 KCNS3 KCTD15 KCTD17 KCTD20 KCTD9 KDELR3 KDM1A KDM2A KDM3B KDM4C KDM6B KDSR KHDC4 KHDRBS1 KHSRP KIAA0513 KIF11 KIF15 KIF17 KIF20A KIF20B KIF22 KIF2C KIFC1 KLF13 KLF8 KLHDC2 KLHL22 KLHL29 KLK1 KLK13 KLKB1 KLRG1 KMT5A KNL1 KPNA2 KPNA3 KPNA4 KPNA5 KPNA6 KRT10 KRT16 KRT9 KTN1 L3MBTL1 LAMTOR5 LANCL2 LAP3 LARP1 LARP4 LARS2 LBR LCAT LCOR LDHB LEPR LETMD1 LGALS1 LGALS4 LHCGR LHFPL2 LHPP LIFR LIG1 LILRA3 LILRA4 LILRB2 LILRB3 LIMK2 LIMS1 LIN7B LIN7C LMF2 LMNB1 LMNB2 LMO1 LONRF3 LOX LPGAT1 LPIN2 LRBA LRCH3 LRCH4 LRFN3 LRIG2 LRP1 LRP10 LRRC41 LRRC47 LRRC49 LRRC59 LSM1 LSM3 LSM4 LSM5 LSM7 LSS LST1 LTBP3 LUC7L2 LUC7L3 LY6G6C LY6H LY96 LYPLA1 LYPLA2 LYRM1 LYRM4 MAD2L1 MAF MAFG MAGED1 MAK16 MAN2B1 MAOB MAP1B MAP2K2 MAP2K3 MAP3K1 MAP3K11 MAP3K6 MAP3K7 MAP3K7CL MAP4K4 MAPK14 MAPK7 MAPKAPK3 MAPKBP1 MAST1 MAST2 MAST3 MATCAP2 MATR3 MAVS MBIP MBNL1 MBTD1 MBTPS1 MCM7 MCTS1 MDFIC ME1 ME2 MECP2 MED1 MEIS2 MELK MEST METAP1 METTL17 METTL18 METTL22 METTL25B METTL9 MFAP3L MFGE8 MGAT3 MGRN1 MID2 MIER2 MIF MINDY1 MIOS MKRN1 MLEC MLLT11 MLX MMP14 MMP17 MMP2 MMP24 MMP28 MMP9 MMUT MOB3B MOCOS MOCS1 MOGS MON2 MORC4 MORF4L2 MPHOSPH10 MPHOSPH6 MPHOSPH9 MPP1 MPRIP MPZL1 MR1 MRFAP1L1 MROH7 MRPL15 MRPL16 MRPL2 MRPL20 MRPL3 MRPL42 MRPL49 MRPL58 MRPS11 MRPS15 MRPS16 MRPS22 MRPS33 MRPS35 MRPS7 MRTFB MRTO4 MS4A2 MSH2 MSH6 MSMO1 MSX1 MTA1 MTERF4 MTF1 MTFR1 MTG1 MTHFD1 MTHFD2 MTHFS MTHFSD MTPAP MTSS2 MUL1 MVD MX2 MYBL2 MYBPC1 MYBPH MYC MYCBP MYCL MYCN MYH9 MYL4 MYO1C MYO1F MYO9A MYRF NAA16 NAA35 NAAA NALF2 NASP NAT10 NCAPD3 NCAPG NCAPH2 NCBP1 NDC80 NDE1 NDRG1 NDUFA1 NDUFA3 NDUFA5 NDUFA9 NDUFAF3 NDUFB1 NDUFB11 NDUFB2 NDUFB3 NDUFB6 NDUFS1 NDUFS8 NEB NECAB3 NECAP1 NECTIN1 NEIL1 NEK4 NELFA NENF NEUROD2 NEUROD6 NFKBIB NFS1 NFU1 NGRN NHERF2 NHLH1 NHLH2 NID1 NIPA2 NIPBL NIT2 NKX3-1 NLE1 NLGN4X NLRP2 NMB NNAT NNT NOAZFP NOC3L NOLC1 NONO NOP16 NOP2 NOP53 NOP56 NOTCH1 NOVA1 NOVA2 NPAS2 NPC1 NPC2 NPEPL1 NPEPPS NPIPB3 NPR1 NPR3 NPTX2 NPY1R NQO1 NR2F2 NR2F6 NRAS NRBF2 NRDC NRDE2 NRF1 NRIP1 NRP1 NRP2 NRXN2 NSD2 NSFL1C NSMAF NSMF NT5DC2 NT5DC3 NTRK2 NTRK3 NUBPL NUCB1 NUCB2 NUCKS1 NUCLEOLIN NUDC NUDCD3 NUDT1 NUDT18 NUDT6 NUMB NUP107 NUP188 NUP62 NUP85 NUP88 NUP93 NUP98 NUSAP1 NVL NXT1 OAS3 OBI1 ODC1 ODF2 OGFOD1 OGFRL1 OGG1 OGT OIP5 OPCML ORMDL2 OSBPL9 OSGIN1 OVOL1 OXA1L OXSM P3H1 P4HA2 PACS2 PAFAH2 PAICS PAK1IP1 PAMR1 PAPOLA PAPSS2 PARM1 PARP1 PATZ1 PBK PCBD1 PCBP1 PCBP4 PCCB PCDH12 PCDH7 PCDHB11 PCDHB12 PCDHB3 PCDHGC3 PCID2 PCK1 PCLAF PCMT1 PCNA PCSK5 PCYT1B PCYT2 PDCD4 PDE1A PDE1C PDE5A PDE7B PDGFD PDHB PDHX PDIA5 PDIA6 PDLIM2 PDLIM3 PDLIM5 PDZD7 PDZD8 PEA15 PEG10 PELI1 PELO PEMT PER3 PEX10 PEX19 PEX2 PEX3 PEX6 PFKFB2 PFKP PFN1 PFN2 PGAM1 PGAP4 PGM1 PGPEP1 PGRMC1 PHACTR2 PHB1 PHC3 PHF3 PHGDH PHKA1 PHLDA1 PHLPP2 PHTF1 PHTF2 PHYH PI4K2A PI4KA PIAS2 PIEZO1 PIGZ PIK3C2A PIM2 PIN1 PIP4K2B PIP5K1C PITPNB PKD1 PKD2 PKMYT1 PKP2 PLA2G15 PLA2G4A PLA2G6 PLA2R1 PLAUR PLCD1 PLD3 PLEKHA5 PLEKHF1 PLEKHF2 PLEKHM1 PLK1 PLN PLOD3 PLPP2 PLPPR4 PLSCR1 PLSCR4 PLVAP PML PMM2 PMP2 PMPCA PMPCB PNMA1 PNMT PNP PNPLA4 PNPO POLA1 POLA2 POLD1 POLD2 POLDIP3 POLG2 POLH POLL POLR1E POLR2A POLR2C POLR2F POLR2I POLR2K POLR2L POLR3D POLRMT POMP POP4 POP7 POU2F1 POU3F1 PPA2 PPAT PPDPF PPFIA4 PPIA PPID PPIF PPIH PPM1G PPM1H PPP1CA PPP1R12A PPP1R12B PPP1R13L PPP1R14B PPP1R16B PPP1R26 PPP1R37 PPP1R8 PPP1R9A PPP2CB PPP2R2A PPP2R3A PPP2R3C PPP4R1 PPRC1 PRC1 PRCP PRDM1 PRDM10 PRDM2 PRDM4 PRDX1 PRDX6 PRELP PREP PREPL PRIM1 PRIM2 PRKAR2A PRKCZ PRKN PRKX PRMT1 PRMT5 PRORP PRPF19 PRPF40A PRPH2 PRPS1 PRPS2 PRR7 PRSS16 PRUNE2 PSD4 PSMA3 PSMA4 PSMA7 PSMB1 PSMB2 PSMB5 PSMB7 PSMC2 PSMC6 PSMD10 PSMD2 PSMD3 PSMD4 PSMD9 PSME1 PSME2 PSME4 PSMG1 PSTPIP1 PSTPIP2 PTBP1 PTBP2 PTBP3 PTCD1 PTCD3 PTGDR PTGES2 PTH1R PTMA PTN PTOV1 PTP4A2 PTPN1 PTPN11 PTPN2 PTPN22 PTPN3 PTPN4 PTPN7 PTPRM PTPRR PTS PTTG1 PUF60 PURA PUS1 PUS7L PVR PWP1 PXDC1 PYCR1 QTRT2 R3HCC1 RAB11B RAB15 RAB1A RAB1B RAB22A RAB26 RAB27A RAB32 RAB36 RAB3D RAB6B RAB7A RABAC1 RABEP1 RABGGTB RABIF RAD21 RAD23A RAD50 RAD51C RAD9A RAF1 RAI2 RALA RALBP1 RALGPS1 RAN RANBP6 RAP1B RAP2C RAPGEF4 RAPGEF5 RAPSN RASA1 RASGRF1 RASL10A RASSF2 RBBP4 RBBP7 RBBP8 RBFOX2 RBM10 RBM14 RBM15 RBM23 RBM34 RBM41 RBM42 RBM47 RBM4B RBPMS RCBTB2 RCL1 RCOR3 RDH11 RDH14 REC8 RECQL5 REEP4 REL RER1 RERE REX1BD REXO2 RFC2 RFC4 RFNG RFPL2 RFWD3 RFX3 RFXANK RGCC RGS17 RGS3 RHBDF1 RHBDL1 RHEB RIC3 RIN3 RINT1 RIPK1 RIPK4 RIT1 RITA1 RLIG1 RLN2 RMDN3 RNASEH2A RNF103 RNF11 RNF111 RNF115 RNF130 RNF138 RNF187 RNF2 RNF31 RNF4 RNF41 RNH1 RO60 ROGDI ROR2 RPA1 RPA3 RPAP1 RPAP2 RPGRIP1L RPIA RPL11 RPL13A RPL14 RPL17 RPL18 RPL23A RPL24 RPL26L1 RPL27 RPL28 RPL29 RPL30 RPL31 RPL32 RPL34 RPL35A RPL36AL RPL37 RPL37A RPL4 RPL41 RPL6 RPL7A RPLP1 RPLP2 RPN1 RPN2 RPP30 RPRD1A RPRM RPS12 RPS13 RPS14 RPS15A RPS19 RPS21 RPS23 RPS24 RPS27 RPS29 RPS3 RPS4X RPS4Y1 RPS5 RPS8 RPSA RRAD RRAGA RRBP1 RRP12 RRP15 RRP1B RRP7A RTCA RTN2 RTP4 RTRAF RUNX1T1 RUSC1 RUVBL2 RXRB RXYLT1 RYR1 S100A5 S100A6 S1PR1 S1PR5 SAC3D1 SACM1L SACS SAE1 SAFB SAFB2 SALL1 SAMD14 SAMD4B SAMM50 SAP18 SAP30 SAR1A SASH1 SAV1 SBSPON SCAF11 SCAF4 SCAMP2 SCAND1 SCAP SCD SCFD1 SCGB1D2 SCN8A SCNN1B SCNN1D SCO2 SCP2 SCRIB SCRN3 SCYL2 SCYL3 SDAD1 SDC1 SDF2L1 SDHAF1 SDHB SDR39U1 SEC11A SEC13 SEC24C SEC61A1 SEC61B SEC61G SEH1L SEL1L3 SEMA3B SEMA4A SEMA4D SEMA6A SEMA6B SENP3 SENP7 SERF2 SERINC3 SERPINB6 SERPINE2 SERPINH1 SERTAD3 SET SETD5 SEZ6L SF3A1 SF3B1 SF3B3 SFN SFPQ SFXN1 SGCD SGPL1 SH2D3A SH3GLB1 SH3GLB2 SHB SHOC2 SHQ1 SHROOM2 SIM1 SIPA1L1 SIRPA SIRT1 SKIC8 SKP1 SKP2 SLC11A2 SLC12A2 SLC14A2 SLC16A4 SLC16A5 SLC16A6 SLC16A7 SLC1A6 SLC25A11 SLC25A15 SLC25A17 SLC25A20 SLC25A28 SLC25A3 SLC25A37 SLC25A4 SLC25A6 SLC27A2 SLC29A2 SLC2A11 SLC30A9 SLC31A1 SLC33A1 SLC34A2 SLC35A5 SLC35G2 SLC37A4 SLC39A6 SLC3A2 SLC44A1 SLC46A3 SLC49A3 SLC5A6 SLC61A1 SLC6A8 SLC75A1 SLC7A1 SLC7A5 SLC7A7 SLC8A1 SLC8A2 SLC9A7 SLC9A8 SLCO3A1 SLFN12 SLIRP SLIT3 SLK SLPI SMAD7 SMARCA2 SMARCA4 SMARCC2 SMARCD1 SMARCD2 SMC4 SMG5 SMPD1 SMPDL3B SMYD5 SNAPC2 SNCB SND1 SNF8 SNIP1 SNPH SNRNP40 SNRPA SNRPA1 SNRPB SNRPB2 SNRPC SNRPD1 SNRPD2 SNRPD3 SNRPE SNRPF SNRPN SNX11 SNX17 SNX24 SNX6 SORCS3 SOS1 SOX12 SOX3 SP1 SP4 SPACA9 SPAG7 SPARCL1 SPAST SPATA20 SPATS2L SPC25 SPCS1 SPIDR SPOCK3 SPOP SPOUT1 SPR SPRED2 SPRY2 SPSB1 SPSB3 SPTBN4 SPTLC2 SRCAP SRGAP2 SRGAP3 SRM SRP72 SRP9 SRPX SRRD SRRM1 SRSF11 SRSF3 SRSF4 SRSF6 SS18 SSB SSBP1 SSH3 SSNA1 SSPN SSR1 SSR2 SSR3 SSRP1 ST3GAL2 STAB1 STARD5 STARD7 STAT6 STIL STK26 STK3 STMN1 STMN3 STOM STOML2 STON1 STRN STUB1 STX10 STX3 STX6 STXBP5L STXBP6 SUB1 SULT1B1 SUMO1 SUOX SUPT16H SUPT20H SUPV3L1 SURF2 SUV39H1 SUZ12 SV2A SWAP70 SYBU SYK SYNE2 SYNGR1 SYNGR2 SYNRG SYT13 SZRD1 SZT2 TAC3 TACC3 TAF1A TAF1B TAF2 TAGLN TAGLN2 TAGLN3 TARBP1 TAS2R16 TASOR TASOR2 TBC1D13 TBC1D16 TBC1D30 TBC1D4 TBCA TBCB TBL1XR1 TBL3 TBP TBR1 TBX1 TBXAS1 TCEA2 TCEAL2 TCERG1 TCF21 TCF7L2 TCFL5 TCIRG1 TCN1 TDG TDRKH TEF TENT4A TENT5A TEP1 TERF2IP TES TESK1 TET3 TEX261 TFAP4 TFDP1 TGFBR1 TGFBRAP1 THAP11 THAP3 THAP7 THBS1 THBS2 THEM6 THEMIS2 THOC5 THOC6 THRAP3 THTPA THY1 TIAL1 TICAM1 TIE1 TIMCC TIMM10 TIMM13 TIMM17A TIMM9 TIMP1 TIMP4 TINAGL1 TINF2 TIPIN TIPRL TJP1 TK1 TLCD3A TLE1 TLK2 TLN1 TLN2 TM2D3 TM9SF2 TMBIM1 TMCO1 TMED10 TMED2 TMED3 TMED9 TMEM109 TMEM11 TMEM121 TMEM126B TMEM147 TMEM14B TMEM168 TMEM176A TMEM184C TMEM185B TMEM223 TMEM242 TMEM254 TMEM258 TMEM38B TMEM8B TMEM97 TMEM9B TMF1 TMOD3 TMPRSS4 TNC TNFRSF10B TNFRSF11A TNFRSF1A TNFSF14 TNFSF15 TNIP1 TNIP2 TNKS TNNI3 TNNI3K TNPO1 TNRC6B TOB2 TOE1 TOMM20 TOMM34 TOMM70 TOP1 TOP2A TOP3B TOR1B TOX TPGS2 TPI1 TPM1 TPM4 TPMT TPPP TPX2 TRADD TRAF3IP2 TRAF5 TRAF6 TRAP1 TRAPPC13 TRAPPC14 TRAPPC3 TRAPPC4 TRAPPC6A TRAT1 TREM2 TRIAP1 TRIM14 TRIM2 TRIM28 TRIM32 TRIM36 TRIM45 TRIM62 TRIP11 TRIP13 TRMT112 TRMT61B TROAP TRPC4 TRPC6 TRPM1 TRPM2 TRPV4 TSC22D2 TSEN34 TSFM TSHZ2 TSKU TSNAX TSPAN14 TSPAN3 TSPAN4 TSPYL2 TSR1 TSR3 TTBK2 TTC3 TTC31 TTC4 TTF2 TTLL1 TTLL3 TTLL5 TUBA1A TUBA4A TUBB TUBB3 TUBB4B TUFM TUSC3 TUT1 TWF1 TXN TXNDC9 TXNL4A TYMS TYR TYW2 TZMP1 U2AF2 UBAP1 UBE2A UBE2C UBE2E1 UBE2G1 UBE2K UBE2O UBE2Z UBE3C UBR2 UBR7 UBTF UBXN4 UCK2 UCP3 UEVLD UGCG UGDH UGP2 UGT8 UMPS UNC45A UNC93B1 UNG UPF3A UQCC1 UQCR10 UQCRC2 UQCRH URM1 UROS USF2 USO1 USP2 USP22 USP27X USP33 USP49 USP6NL USP7 USP8 UTP11 UTRN VAC14 VAPA VAPB VAT1 VAV2 VCL VCPIP1 VDAC1 VDAC2 VEGFD VIM VLDLR VNN2 VPS13B VPS16 VPS33A VPS33B VPS8 VRK1 VRK3 WAPL WARS1 WASHC3 WASHC4 WASHC5 WBP11 WBP2 WDR12 WDR13 WDR26 WDR41 WDR43 WDR6 WDR73 WDTC1 WHRN WIPF2 WIPI1 WLS WNK1 WNT4 WSCD1 WWP1 WWTR1 XPO1 XPO7 XRCC4 XRCC5 YAP1 YIF1A YIPF4 YJU2 YLPM1 YOD1 YTHDF2 YWHAQ ZBED2 ZBP1 ZBTB11 ZBTB16 ZBTB18 ZBTB22 ZBTB7B ZC3H14 ZC3H3 ZC4H2 ZCCHC8 ZDHHC13 ZDHHC6 ZDHHC7 ZFAND3 ZFP2 ZFPM2 ZMPSTE24 ZMYND8 ZNF124 ZNF136 ZNF140 ZNF142 ZNF154 ZNF174 ZNF180 ZNF22 ZNF222 ZNF224 ZNF234 ZNF235 ZNF24 ZNF268 ZNF277 ZNF282 ZNF337 ZNF34 ZNF395 ZNF428 ZNF444 ZNF446 ZNF468 ZNF473 ZNF484 ZNF506 ZNF510 ZNF529 ZNF532 ZNF550 ZNF562 ZNF623 ZNF667 ZNF672 ZNF675 ZNF688 ZNF692 ZNF696 ZNF75D ZNF804A ZNF84 ZNHIT1 ZNHIT3 ZRSR2 ZSCAN12 ZWILCH ZWINT
